Gene lists read by software from the paper's tables and supplementary files (Rummagene). Names were converted to human gene symbols, whatever the organism studied; row order is not kept.

Genes (5): EIF2B1 EIF2B3 EIF2B5 EIF2B4 EIF2B2
Column: pone.0118001.pdf-1-Unnamed_0

Paper: PMC4356545
